Gene lists read by software from the paper's tables and supplementary files (Rummagene). Names were converted to human gene symbols, whatever the organism studied; row order is not kept.

Genes (18): KRT10, KRT14, KRT15, KRT16, KRT17, KRT18, KRT19, KRT20, KRT23, KRT24, KRT25, KRT26, KRT27, KRT31, KRT32, KRT5, KRT7, KRT9
Column: 13756_2024_1370_MOESM4_ESM.pdf-2-K4

Paper: PMC10829384
